Paper: PMC10625293
Source: Rummagene, which extracts columns of genes from supplementary tables. Genes are given as human symbols even where the study used another organism, and not in the table's order.

Column: 12933_2023_2039_MOESM2_ESM.docx-0-Table_S2_Spearman_s_Correlation_analysis_for_age_eGFR_and_genes_of_interest_4
Caption: significant correlations between age/renal function and parameters measured in the current study (Additional file **2**)  Additional file 2: Table S2. Spearman’s Correlation analysis for age/eGFR and genes of interest
Genes (6): PECAM1, COL1A1, IL6, TGFB1, CDH5, TAGLN
